Paper: PMC9675749
Gene lists read by software from the paper's tables and supplementary files (Rummagene). Names were converted to human gene symbols, whatever the organism studied; row order is not kept.

Column: 41467_2022_34888_MOESM13_ESM.xlsx-Supp_Data11-Unnamed_3
Caption: Bonferroni-corrected P < 0.05, while only three genes were identified by S-PrediXcan (Supplementary Data **11**)  Supplementary Data 11
Genes (41): CLASRP, APOE, RNF207, PPM1N, ZNF45, ITGAD, ZNF296, TRAPPC6A, CKMT1A, SAXO2, ERCC2, CHRNE, MUTYH, C4B, HYAL1, ZNF226, ZNF221, KRABD5, APOC2, NECTIN2, RBBP8, ERCC8, GGA3, ZNF285, GDPD3, ZNF233, CEACAM19, GEMIN7, GABRA2, PPP2R3C, SYMPK, PBX4, HLA-DMB, CLPTM1, BIN1, CR1, BTN3A3, HFE, CTSW, RPL36AL, FOSB

Column: 41467_2022_34888_MOESM9_ESM.xlsx-Supp_Data7-Unnamed_6
Caption: susceptibility genes from sTF-TWAS and sp-sTF-TWAS respectively (Fig. 3B; Supplementary Data 6; Supplementary Data **7**)  Supplementary Data 7
Genes (201): PPFIA1, LST1, ASH1L, ZNF19, CEP43, LTO1, DDR1, TACC2, SH2D6, TRIP11, GON4L, SS18, BTN3A1, HLA-DMA, USP25, VAMP5, P4HA2, TMEM62, PPP1R11, GK5, SETMAR, FLOT1, SCARF1, SSBP4, MST1, SSR2, VASH1, WDR11, PLEKHA6, CHMP2B, CASP8, ZSCAN26, FAM91A1, SLC25A36, GCSH, CLK2, SETD6, NKX3-1, ATXN3, MAN2A2, PTPN4, MAFF, ABRAXAS1, VAMP8, CCND1, ARMC2, TFG, FAM117A, GGA1, NSMCE4A, USP39, ARMC6, EFCAB6, SNRPC, RILPL1, RTEL1, MTSS1, TMEM91, ENTREP3, COL23A1, MAGI3, MED15, HOXA9, MPHOSPH6, TAP2, CARMIL1, HLA-C, TNS1, HIBADH, RNF181, SGCE, CTSH, TARBP2, CTDSP1, HLA-DOA, HLA-B, ZFP36L2, TESMIN, TDRD10, STRADB, TRAK2, SFTA2, ACTMAP, PCBD2, XPNPEP3, PICK1, ITPR3, RNF123, GNL1, CCHCR1, IL6ST, ATP13A1, SIDT1, NOTCH4, SPICE1, EXOC3, IGHMBP2, MRPL21, RNF212, TRRAP, PLEKHM1, ACAT2, PPP1R37, ZNF311, ANKMY1, PPA2, JAML, CHMP7, PSMA4, POU5F1, GOSR1, IDH3A, DPY19L2, MSTO1, TEAD3, CIAPIN1, KLK11, CYP21A2, ATF6B, TBC1D2B, AKAP9, SLC38A9, BAG6, SLC25A44, MSH3, TPCN2, TM7SF3, GTPBP1, LEMD2, BTN2A1, DDAH2, MTERF4, THBS3, PNKP, FYCO1, WHR1, CYBRD1, SOD2, BGLAP, ESR1, PPP6R3, SFXN2, NASP, PIGG, EPS8L2, RIPK4, ARHGAP27, SETD9, DCAF17, ZSCAN12, RHBDD3, KRIT1, CARS1, EFNA1, PRR3, RAD50, FOXP4, TRIM26, ARL16, OSBPL5, ATE1, SUGP1, GPSM3, MTERF1, MUC1, ROBO4, CTTN, CFAP44, GDPD5, CTNNAL1, CFB, HLA-A, MIPOL1, RAPGEF3, SMPD2, ANO7, YWHAQ, NSUN4, ZC3H7B, TMPRSS2, ZBTB2, POC1B, NIF3L1, BRI3, MEF2B, PSORS1C1, TAP1, TSPAN32, MLPH, DDX39B, PLA2G6, CERS5, ALS2, TECPR1, TFCP2L1, FAM162B, VRK3, KANSL1, RWDD1, TPRA1, RASGRF1

Column: 41467_2022_34888_MOESM8_ESM.xlsx-Supp_Data6-Unnamed_3
Caption: For breast cancer, we identified **6**  Supplementary Data 6
Genes (110): SUGP1, PDK1, FLOT1, CENPO, RASSF6, RGS19, RCCD1, CCHCR1, TMPRSS2, NSF, JAML, IREB2, WNT9B, DNMT3B, AGPAT3, EMSY, PHLPP2, LRRC3B, CASP8, NSMCE4A, PPFIBP1, SLC68A1, SSBP4, GRIN2B, UGP2, CYBRD1, SIDT1, LRRC25, WTAP, EEF1A2, ZFP57, GPANK1, ZCCHC10, HLA-C, NRDE2, TLCD3A, FLACC1, WNT3, RPS3A, UBQLN4, PRRT1, CRHR1, POLR1H, ACSBG1, LGALS2, SP8, CHMP7, TEF, HINT1, LOXL2, LRRC37A2, SDR42E1, UNC5C, MPZL3, BTN3A2, BTN3A3, SAXO1, SFTA2, PPP1R18, LRRC37A, RPP21, PSMA4, CEP43, NSUN4, SUFU, HLA-G, KLHDC7A, RAD50, CHRNA3, C4A, BHLHA15, LRRC59, MRPL36, MBNL1, PLEKHM1, GALNT4, ARMS2, RTRAF, RNASET2, EFHD1, CLIC1, CMSS1, C1QL4, BRI3, KIF3A, PFDN6, SECISBP2L, HIBADH, EXOC3, NOL10, PECR, CASP10, GGCX, TMED3, IL12RB1, WDPCP, CHRNA5, TRIM31, DMBT1, CHMP2B, ARL17A, CTSH, LY6G5B, BMPR1B, BET1, SLC22A5, TBX1, HAPLN4, TECPR1, THBS3

Column: 41467_2022_34888_MOESM17_ESM.xlsx-Supp_Data15-Unnamed_2
Caption: provided the detailed information for the data used for each disease in Supplementary Data **15**  Supplementary Data 15
Genes (200): BRF1, FOXD3, MED12, SNAPC2, MRE11, H2AX, EHF, SMARCC1, CCNT1, HDAC3, FOXP2, HIRA, INO80, POLR3D, SNAPC5, PBX3, ELK4, KLF10, MXI1, SIX5, REST, SMC1A, BRD2, MAX, RARA, CEBPB, MAML3, SNAPC4, CBX8, E2F1, HSF1, GABPA, ETS1, NME2, BRD3, HNF4G, FOXP1, MAP1LC3A, SUMO2, RFX5, ZMYND11, CREB1, USF1, FXR1, RELA, ETV4, ETV1, BDP1, HES2, SIN3A, SUZ12, PAF1, TOP1, ELK1, RING1, HIF1A, RCOR1, JUND, NFIC, TRIM28, WDHD1, DYRK1A, VDR, SUPT5H, POLR2M, TERT, GATA3, TAF1, ARID1A, TCF12, YAP1, TF, PIAS1, MECP2, JUN, SMARCA1, USP7, SUMO1, AGO1, NR2F2, BCL3, FOXA2, NR2C2, DDX11, MED1, SPDEF, ZMYND8, ERF, ZEB1, RB1, MYC, KMT2A, GATA2, REPIN1, NKX2-1, SOX9, MDM2, TP63, EED, SMC3, AR, SMAD4, STAT1, EBF3, TERF2, NR3C1, TTF1, CTBP2, HOXB13, KDM1A, MAFK, UBE2I, PPARG, EP300, ATF3, HDAC1, RUNX2, ARRB1, H2AZ1, ERG, CHD1, SMARCA2, BHLHE40, SMAD3, HDAC2, GATA4, NIPBL, TP53, SOX2, ELF1, RXRA, POU5F1, LMNB1, BRF2, HOXC9, SP1, SMARCA5, CTCF, RAD21, NFE2L2, ASH2L, POLR3G, FOXA1, NRF1, RUNX1, ZFX, NANOG, RBPJ, ESR1, SRC, GTF2B, TEAD4, BRD4, FOXM1, WDR5, CTBP1, EZH2, MTOR, TCF7L2, RBL2, POLR2B, RNF2, DAXX, RBL1, NUP98, CSNK2A1, EWSR1, CHD4, STAT3, FLI1, TLE3, ZBTB33, DNMT1, PIAS4, BMI1, TRIM24, NKX3-1, AGO2, POU2F1, MEF2A, E2F7, ASCL1, KLF4, SMARCA4, SNAPC1, SFPQ, ALKBH3, YY1, POLR2A, TET2, H1-5, CREBBP, GRHL2, SOX4, FOSL2, SETX, PTPN11, E2F6, MAZ, POLR3GL

Column: 41467_2022_34888_MOESM4_ESM.xlsx-Supp_Data2-Unnamed_6
Caption: regulatory variants located in STFCREs based on our recently established analytical framework for breast cancer3**2**  Supplementary Data 2
Genes (9): NR3C1, NANOG, PIAS1, RELA, ASH2L, MED1, POLR2A, ARID1A, NKX3-1

Column: 41467_2022_34888_MOESM4_ESM.xlsx-Supp_Data2-Unnamed_7
Caption: regulatory variants located in STFCREs based on our recently established analytical framework for breast cancer3**2**  Supplementary Data 2
Genes (13): ASH2L, ARID1A, NKX3-1, NR3C1, HOXB13, POLR2A, SUMO2, ERG, MED1, NANOG, TLE3, PIAS1, RELA

Column: 41467_2022_34888_MOESM4_ESM.xlsx-Supp_Data2-Unnamed_8
Caption: regulatory variants located in STFCREs based on our recently established analytical framework for breast cancer3**2**  Supplementary Data 2
Genes (17): HOXB13, NANOG, ASH2L, FOXA1, TLE3, NKX3-1, CREB1, MED1, AR, POLR2A, ARID1A, RELA, SUMO2, GATA2, ERG, PIAS1, NR3C1

Column: 41467_2022_34888_MOESM4_ESM.xlsx-Supp_Data2-Unnamed_10
Caption: regulatory variants located in STFCREs based on our recently established analytical framework for breast cancer3**2**  Supplementary Data 2
Genes (5): SUMO1, RFX5, SUMO2, CTCF, E2F7

Column: 41467_2022_34888_MOESM4_ESM.xlsx-Supp_Data2-Unnamed_11
Caption: regulatory variants located in STFCREs based on our recently established analytical framework for breast cancer3**2**  Supplementary Data 2
Genes (11): POLR2A, E2F7, ETS1, CTCF, POLR2B, SUMO2, MXI1, SUMO1, PBX3, RFX5, TAF1

Column: 41467_2022_34888_MOESM4_ESM.xlsx-Supp_Data2-Unnamed_12
Caption: regulatory variants located in STFCREs based on our recently established analytical framework for breast cancer3**2**  Supplementary Data 2
Genes (16): REST, EP300, E2F7, MXI1, PBX3, CTCF, RAD21, ETS1, SUMO2, POLR2B, RELA, H2AZ1, POLR2A, SUMO1, TAF1, RFX5

Column: 41467_2022_34888_MOESM4_ESM.xlsx-Supp_Data2-Unnamed_13
Caption: regulatory variants located in STFCREs based on our recently established analytical framework for breast cancer3**2**  Supplementary Data 2
Genes (22): ETS1, RAD21, EP300, PBX3, MYC, BRD4, SOX4, E2F7, MXI1, RELA, SUMO2, TAF1, MAZ, REST, POLR2A, CTCF, MAX, NR3C1, POLR2B, RFX5, SUMO1, H2AZ1

Column: 41467_2022_34888_MOESM5_ESM.xlsx-Supp_Data3-Unnamed_31
Caption: slightly less than those from existing approaches (Fig. 2A; Supplementary Fig. 4; Supplementary Data **3**)  Supplementary Data 3
Genes (1986): CARD6, PRDM15, KATNAL2, DENND1A, RGS5, EIF2B2, SCAMP5, DRC12, DHRS4, ZMYM1, LSMEM1, NME2, SLC66A1, CDH26, METAP1, SEMA6C, TMED2, FRAS1, MYO9A, SPATA20, TOP1MT, PGAP3, KANSL1, CCDC134, CDK2AP1, NAGA, ZC3HAV1L, ATP8B3, ZNF443, PYROXD2, CISD2, RPAP2, CCHCR1, ABHD11, NMRK1, DNAH6, ZDHHC11, ZNF772, ZKSCAN2, SYN2, NME6, CYP4F11, MRPL38, RBL2, ALOX12, ERCC3, METTL27, SIGLEC16, ERO1B, CLEC2D, CC2D2B, MZT2A, C1orf21, VIP, CAND1, RPN1, HORMAD1, QRICH1, MESP2, RABL2A, GOLGA8H, FBXO27, PHF24, HLA-DRB1, CARD19, PDPK1, WDR75, RSPH3, ERP27, MED15, PIDD1, BBS2, DDX17, ZNF514, AHI1, TSPAN9, ZNF257, ZNF483, GSTT2B, NDUFV1, ACTR3C, NDNF, NUPR2, CFAP44, HELLS, METTL26, CPLANE2, CNIH4, TMEM144, GOLGA8Q, MRPL20, GET1, SPATA2L, RALGAPA1, PARG, POFUT4, CCDC78, SLC44A5, FFAR1, FAM177A1, ALDH8A1, SPPL2A, MFAP3, PPCDC, PIAS1, SCARA3, FAM221B, SNCA, ZNF585A, UBE2E3, HSPA1A, ZNF763, ATRAID, KHNYN, FAM170A, MTAP, ADAM19, SFT2D1, DEMA1, CSE1L, SNORC, SLC22A31, ABCA5, TAS2R14, PHACTR4, ZNF419, TRIM23, TMEM170B, CCDC82, PCDHB8, KLRG1, SLC41A3, GRK7, ZNF337, GOLGA8O, PDSS2, FOXD4, PTCHD3, TMEM9, SH2D4B, TAS2R31, NACAD, MIF, KRT6C, TDRD10, CFAP97, GTF2H2C, ANKRD65, CCDC40, SMIM31, LDAH, TGS1, RHOD, BDH2, GLIPR1L2, NKTR, DDX1, VANGL1, CPNE3, CYP4F12, WFIKKN1, SLC2A8, ZNF792, ZNF626, ZNF500, ZNF605, PPP1CB, RNF19A, FKBP7, ZNF404, NSUN6, MCM9, MDC1, CDS2, MRPL18, TAOK1, EFCAB5, LRWD1, NNT, SLFN13, LYG1, ZNF197, AKR7L, CFAP418, STMN3, GMPPB, PDE1A, GSTM5, HMGXB3, YBEY, SLC26A1, TFG, HLA-C, TAPBPL, SPATA6L, GEN1, TRAF1, TAF1C, SLC22A5, NUDT2, TRPV2, IL17RA, ORC1, FBRSL1, ZNF385C, BMPR1A, NOTCH4, PON1, VTI1B, XRRA1, CCDC154, PSORS1C1, SIRPB1, RAD9A, ACSM1, TMEM25, CCDC116, IQCH, C1orf159, FSAF1, ZNF502, PAX8, GNRHR, MS4A14, OR2A7, CYBRD1, ANAPC13, NDUFAF6, ZNF112, PICK1, APTX, UGGT2, CAPN12, MXD3, LGALS7B, MED24, RFX7, CENPQ, SAP25, FZR1, EARS2, ZWINT, VAPB, PPIC, VXN, TAL1, ADH4, RMDN2, RSPO4, LDB3, PSMB3, ATG13, LRRC37A, SHC2, FAIM, FGF14, PYROXD1, SNUPN, MTIF3, CDC16, COMMD7, RHOBTB1, GOLGA8M, CLHC1, CCDC163, EFCAB6, WASHC1, MAG, TEX264, SPARCL1, HAGH, GJB4, LACC1, SPAG1, TUBB2A, NUBPL, RSPH14, CLCC1, ARL17A, MDH1, FN3KRP, PCNX1, LRRC57, SLC52A2, SERF1A, CUBN, ATP6V1E2, TMEM68, PCDHB9, NUDT13, TMBIM4, EBF4, ZNF285, TSTD1, TMEM230, ARHGEF35, DBNDD2, GABPB2, CFAP91, LRPPRC, GARIN1A, MMP27, PCDHB16, BEND6, RFLNB, ZNF181, NAA20, BKGD, SLC35E2B, MYOM2, WDR5B, PIGV, GOLGA8R, HLA-DOB, ANXA3, BLOC1S2, ASAP1, MMP24OS, SIRAL2, TNFSF10, EDEM2, UQCC1, LMF1, EFCAB13, ATP5MJ, DYNC2I1, ZNF117, HSPG2, NDUFV3, CHRNA7, MMAB, SHLD2, CHRFAM7A, RPP25, CALHM6, SLC25A27, DDX11, ANGEL2, PKDREJ, PSD4, MCM8, UBXN2B, PPP1R21, EIF2AK4, MAPK9, GHRL, GJB5, GSTO2, RYR3, TRAPPC8, SLC26A8, NEIL2, CHRNE, PPIE, MUC20, THAP5, TIMM23B, CNIH1, PSORS1C2, GAREM2, PACSIN3, KRABD5, WDR72, AGAP9, CLSTN2, MOGS, POU5F1, DECR2, TXNL4A, PRPF38A, ARL17B, TELO2, GALNT10, MED28, NFYA, BHMT, COX11, CRELD2, FAAP24, LYNX1, LRIT3, NME7, AP3B2, CLUH, NLRP6, AFG2B, ARFGAP3, TP53BP1, KNSTRN, AACS, LRRC20, SERGEF, GRK4, HINT3, ZGRF1, SRSF12, NAP1L5, C6orf52, CYP4V2, CTNNAL1, UPF3A, PCDHB4, PEX11G, IFT74, DCAF4, SH3TC2, NCCRP1, SPC25, NIPSNAP3A, LBHD1, CLDN4, ZCWPW1, RBBP9, NOD1, AS3MT, IFT38, ATP6V0B, ZNF202, FRMD4A, NBPF8, CFHR3, CDC25A, PILRA, ARFIP1, UPK1A, SKOR1, CBS, HAUS6, PINLYP, CABIN1, SCRN2, SLC44A3, ATP11B, LONP2, UPK3B, SMARCAL1, CSGALNACT1, ASNSD1, PSG4, TADA2A, FLG, SDCCAG8, GPX7, CASD1, SNTG2, ITIH4, UXS1, VAV2, NFATC4, VEPH1, ZFP62, PIP5KL1, U2AF1L4, ZBTB1, TTLL6, POLR2J, TSG101, PCM1, ESPNL, PPIL3, CTSB, STK32C, DHDDS, TMEM182, ALG11, MTHFD1, CHST13, NUTM2E, MAPK14, NPC1, LRRC61, CAPN9, AMPD3, PRTFDC1, SNRPD1, ZNF839, UBA6, SKIC2, KRT16, RAD52, GALNT8, GATB, LIN52, CFAP45, NSUN2, RTCA, ARHGEF7, MRPL35, ATAD3B, LY6D, CLDN10, IFNAR1, CCDC181, VKORC1, PPDPF, CATSPER2, TAS2R4, SNX31, RBM23, GSK3B, ODF2, KITLG, MARK3, DDX25, DDA1, CEP63, ZNF302, ZSCAN18, ACOT7, CRELD1, FBF1, CABCOCO1, WFS1, WASHC2C, MCOLN2, TIMM17A, PIK3R4, FHIP1A, CIB2, L3MBTL3, RFFL, SMN1, TSFM, CCT8, BLTP3A, METTL2B, PI4KA, TRAPPC4, SAXO2, HYAL3, DBNL, MYH7B, VCAN, AQP11, SURF1, TMEM129, MXRA7, ZNF639, THEM4, ZNF107, PGGHG, HIVEP3, SYPL2, TDRD5, RPS28, PDZD7, C10orf143, GRIN3B, TMEFF1, PPP1R9A, RANBP17, CLPP, RARRES1, GFPT1, CCL4L2, MESP1, HRNR, LLGL1, EPPK1, CEP57, ARTN, TMEM191B, PARP14, SHB, FIBP, JAML, FXYD5, GAA, FBXO4, LINGO4, NBPF3, AFP, ZNF25, DOCK1, APOBEC3G, SLC2A10, S1PR4, BPI, GPER1, MCC, LILRA2, HAPLN3, TSKS, CSGALNACT2, HLA-DQA2, ARMC10, DRD2, PSMG1, RASGRP3, KCNMB3, BNIP1, SERHL2, GRIN2A, GBP7, PIGN, C4A, SPAG8, MICB, NUP50, DHRS7, SPDYE12, POU3F3, SDK1, TMEM231, URAD, C6orf120, TMEM107, MAB21L4, ZNF749, TIMM10, SMN2, NPIPB12, TRIM4, YEATS4, POFUT3, SNX32, SELENOO, DHX58, IL34, PDCD6, PTCH1, C12orf43, SAXO1, SULT1A1, VCAM1, CTAGE4, TXNDC16, CADPS2, STAP2, NLK, ATG10, FAM153A, NIPSNAP1, NME1, APOL6, C1orf174, LY75, TLR2, CPNE7, LRP12, SNX27, ZNF708, GNPAT, OPN4, RAMAC, PFDN1, DDX31, ATP23, CCNT1, FOLH1, FBXL12, ODAD1, POLR1B, RRM1, ANKRD36, TMEM97, C13orf42, KCNK3, RORB, SULT1A2, ACSM6, A4GNT, ZBTB32, DCAKD, GINM1, MROH8, GYPE, EML4, FARP2, POLR2J2, HSD17B12, PRPF18, FRRS1L, TARBP2, LRRC36, JKAMP, CHAF1A, SPATC1L, ODF2L, EIF3C, BEGAIN, ZNF575, ZNF34, SERPIND1, A2M, BARD1, TRAF6, SIGIRR, UVSSA, VPS13A, DRC8, PTGDR, TCP11, SIK1, ZFAND2A, ZC3H8, LURAP1, TCTN2, C4BPB, ISYNA1, VWDE, PLCD3, PTBP3, UBE2G2, NME8, TRMT61A, LCN8, SCN11A, EIF3B, GTF2F1, SPINK5, SLC22A16, TBC1D3L, SLC25A41, AP4M1, TVP23C, PDCD1LG2, WDSUB1, SMG5, LRRC23, C15orf40, DIS3L, TSPAN15, SERPINC1, MFSD11, SKIC3, CPQ, EBPL, WDR45B, SNX11, GDF7, VSIG10L, XKR9, PCGF2, SHF, MTRFR, KNOP1, CYP1A1, MYO1H, PPP2R5E, NR4A2, RFWD3, TIPIN, PTGR2, C2CD5, XPO6, SCN3A, PRORP, PSPH, EIF4B, HEATR6, NDUFAF1, FCRLB, HTR2A, ZSCAN29, TSEN2, CCNB1, MRE11, TAMM41, LARS1, DAGLB, PCGF3, UQCC2, SAMM50, POLM, ORMDL1, WASHC3, RGS14, SULT1C2, SINHCAF, GATC, APIP, CYP4B1, TMPRSS5, THOC5, LRRC37A2, TCP10L, APOBEC3D, TMEM106A, ZNF496, CHURC1, APEH, ZNF717, IFIT5, AMD1, STEAP1B, COPA, NICN1, CYBC1, GSKIP, FRA10AC1, PLEKHD1, IZUMO1, EEF1G, ATP11A, SLC26A11, INTS1, POLI, HEPHL1, RIPK1, TBC1D12, DDRGK1, CCDC137, SLC25A38, CAD, ZNF534, ARHGAP40, TYW1B, FAS, ZDHHC4, CANX, REG1B, HNRNPA1L2, URB1, A3GALT2, RPL36AL, MMUT, UBAC1, ZNF142, HEMK2, CEP85, NPIPA5, TCP11L1, TCFL5, GSDME, EIF2A, POGLUT1, DNLZ, RGS1, UFSP2, CHMP4C, KAT8, EFHC1, LRR1, KRT6B, C21orf58, TMEM220, SLC10A1, KIF16B, FKRP, NEMP1, TUBB8, ACYP2, TRIM66, MEI1, CD8B2, SCO2, SNX13, ZNF347, SRR, CELF4, SPINK8, PLEC, TMEM132A, TMEM116, PSME3IP1, ZNF736, CYP2D6, COQ6, SLC15A2, WFDC3, CUEDC2, LGALS8, KYAT3, HAPLN4, PARP10, TRIOBP, CCDC171, IMMT, GTPBP10, EMC2, TLR6, FLACC1, MAPKAPK5, GATD3, AKIP1, PIGP, LIMD1, SMU1, SNAPC4, TBX6, NPIPB2, XRCC2, HDDC2, VPS13C, RPS26, TMX1, AMT, DNAH7, ZNF721, ZBTB24, CORO2B, SPIRE2, ULBP2, SGCG, PRG4, DCK, KRI1, ZNF223, COQ7, ERAP2, GBP3, GPATCH2L, STYXL1, RIBC2, ANO5, SFXN4, HSD3B7, GATAD1, SNX19, NEK4, SPRN, IGHMBP2, RPL13, GOLGA6L4, ANKRD36B, KNDC1, ACTN3, ASCL5, DSCAM, HEXD, SLC39A14, CCDC50, ZNG1A, CDX1, LYSMD1, LIPT1, MRPL34, CYP2R1, ARHGEF19, ESYT2, TMEM50B, TERF2, PIWIL2, C19orf44, POLR1A, ZNF559, FZD8, EID3, C1QTNF6, MERTK, B3GLCT, CYP21A2, MAP3K2, TMEM52, GNG10, IL1RN, GSTM3, TOP3A, CENPU, DDTL, CCDC71, DHX8, IL18R1, SNAPC5, DIP2B, ITPA, GAL3ST2, APAF1, SKA2, SLC43A2, PRPSAP2, TAS2R5, SIRT4, RAPGEF6, GSTM4, CENPP, HAUS4, WHAMM, DHRS4L2, KLKB1, ZNHIT6, DRC2, CASP8, SEC23B, SH3BGR, ZNF718, BMP2K, C1QTNF4, AMACR, COLGALT2, TBC1D3D, RSRC1, ELP4, PFN4, LEMD2, POLDIP3, TOGARAM2, STRC, CHKB, ZNF841, SURF6, DISP2, SPINK2, FUCA1, CLEC12B, LRMDA, NUP85, WBP2NL, CCZ1B, VPS53, CTAGE8, TRIP4, TMT1A, MILR1, METTL18, ARHGEF5, DDX60L, TYW1, MICA, DPP7, NMUR1, MGMT, RAD51C, TWSG1, MRPL21, MTHFS, HLCS, GPX4, SRGAP2C, GGA3, HLA-B, RPL27, GOLGA1, PRPSAP1, SNX1, ABCC8, TTC19, CTSH, B3GAT2, VDAC2, ZNF23, MYEOV, LCLAT1, SMG8, VPS41, GABPB1, G6PC2, HPS4, IQCB1, ADAM17, IKBIP, TSLP, NAPG, MIX23, SUMO3, CDK10, ZNF660, SERP1, ADH1C, GKAP1, SMTNL1, ITPRID1, MVB12A, HBZ, ACTR8, AASDH, NUTM2A, PEX6, MPV17L, NPHP3, RBM38, ABHD12, NAAA, TVP23B, HES2, PCBP3, DDT, SLC7A9, SLC18B1, TSPYL5, RPS23, LARS2, ARG2, STKLD1, DOP1A, TRMT61B, GRHPR, THAP3, CIAO1, SYCP2L, CCDC127, NARF, LRRCC1, SVOPL, WAPL, MRPS9, TRDMT1, C18orf54, MARCO, POM121, CIB4, ZXDC, TEKTIP1, DGCR6, ZNF79, CFAP57, NQO2, MFSD2A, DHX36, DKKL1, AMH, NDUFS7, IGSF21, ZNF675, SIGLEC12, MKRN2, CEP290, CROCC, FIS1, ZNF653, CHRNA5, TUBGCP4, GLS, SP140L, ZNF429, TOX2, PSMB7, TOR3A, CCZ1, RWDD3, PRR4, C11orf21, ZMYND19, ZNF761, RMDN1, PMS2, ASTE1, PWP2, STMP1, MEIOC, GRIK5, CLU, ACADM, ATP6V0A2, CFAP144, AVEN, RCBTB1, LIFR, CPLX1, NDUFS5, TSPAN10, NEK5, RHD, VPS8, AKAP3, C19orf18, CLEC12A, LAT, SDR42E1, TMCO6, CLBA1, CPSF2, POLR2J3, NSA2, SCAPER, ZNF232, SNRPD3, KCNA2, NUP42, FMO2, ADORA2B, AGAP4, GOLGA3, UQCC6, ZNF780A, POMZP3, BOLA2, ZNF732, RFX8, FIGNL1, PHF7, DHRS7C, TAF1B, MYCBPAP, RSPH9, CYP2D7, RPL14, MIS12, NELFCD, PCNT, SMCO3, TTC3, TAS2R10, SF3B3, AGXT, PIGQ, DPP3, ZNF132, ZC3H3, BTBD16, BDP1, PSMB9, ENDOV, NOC2L, MAP1LC3A, TDRD12, SUCO, RASGEF1C, PPP2R5C, SPATA7, ETFDH, ZNF730, RRP7A, ARPC5, PDZD8, GNAL, C8orf82, POLE, FCGR2C, STOML1, CDK11A, APEX1, CIAO3, SLC68A1, MRNIP, EPB41L4A, SERPINB8, MTHFR, COX7A2L, PTPA, ROBO3, IGFL2, SETD9, NXPH4, UBP1, PLD1, L3HYPDH, ZNF880, TICRR, CHRNB1, SLC25A39, ADAT1, MANEA, FPGT, SPSB2, RPL9, CWF19L2, AP5S1, GTF2IRD2, NCLN, L1TD1, HOXB9, NAT8, IFT46, KCTD10, ZNF425, BARX1, KCNS3, GOLGA6L10, RIC8A, RNF123, ANKRD29, CDC25B, CTAGE15, SYCE1L, TTC4, LZTR1, NOL8, GTF2A1L, ABCG5, AMIGO1, APH1A, SCGB2A1, C1GALT1, TSGA10, FADS2, CCDC7, CBLB, C11orf52, TINF2, FTCDNL1, ID1, TMEM132E, TRAPPC12, PLGLB1, FAM228B, PSMG2, MORN1, SNAP29, PHYKPL, ZNF600, TRPC4AP, RHCE, TMEM41B, ADAM32, GLO1, ZNF528, MCCC2, SUSD2, CWF19L1, P4HTM, MTCL1, ASB4, CGGBP1, LSM1, MIS18BP1, SLC38A10, GNPDA2, MRGPRX2, MTHFSD, WDR93, DCAF12, LAMB1, MSLN, DZIP1L, EBI3, ZNF99, PROCA1, BANF1, SELENOW, TACC2, CPNE1, VIT, ATP5IF1, TMEM232, PNMA8A, CPS1, CNOT6L, TCEANC2, CC2D1B, SLC31A1, ACCS, H3-3A, SHPK, MRPL4, TAC1, PHF10, TMEM80, UIMC1, SHOX2, TPCN2, PTGR1, LIAT1, SUOX, FDX1, LHX4, MRPL19, RRH, MITD1, CCAR1, CYP4A22, KLHL17, CASP7, ZNF175, BRK1, NEU4, DNAJB12, S100A1, IRAK1BP1, FASTKD4, NAPRT, IDUA, TXNDC5, LYRM9, C2CD4C, STX17, FNTB, FANCA, GLYATL2, DNTTIP1, PNMT, PTH2R, DRICH1, HAUS1, MIMS1, NPIPB9, PPFIA2, ISOC2, DGKQ, HDAC10, GPR17, MAPK12, TRANK1, ZNF738, STX2, IFITM5, C9orf72, URM1, MAP3K11, ZNHIT1, ERI2, SPDYE18, HDLBP, ATIC, ADHFE1, FNDC1, BAK1, ENOSF1, SLC9A5, PLPP1, DCTN5, CYP27C1, SEC31B, ADA2, UPK3BL1, WDR6, MBP, NTNG1, ZNF680, PCCA, CAPS2, NUP107, SLC39A10, KCTD19, AK9, NOL4L, TMEM165, PRDM8, SRD5A3, PARVG, PI4K2B, CKAP2, WDR11, WDPCP, KLHL20, MCFD2, CCT6B, ZSWIM5, RBM6, ITGB3BP, AFAP1, CCDC57, VMO1, GPR35, VARS2, SLC24A4, TSSK3, PPFIA1, NFRKB, HES1, CFAP70, INTS11, MRPS10, FLCN, MRI1, ZNF607, SYNRG, AMDHD1, RASA4B, CARS2, NEK11, GCDH, TPGS2, MRPL51, TMEM8B, NSUN4, MDH1B, MFN1, RMI2, PCP2, TMEM186, FTSJ3, DUS3L, MDGA1, CTNS, TRIM69, PRSS55, ERV3-1, LY6G5C, SLC25A51, ADCK2, FBXW5, XRCC3, PEX13, HTR2B, PEAK1, ALDOB, SPOUT1, MRPS21, RPL7L1, COQ5, RABGAP1L, PAQR3, CTLA4, NUTM2B, ATAD3C, PGM2, BRIP1, NIPAL4, ZFYVE19, RIF1, ZNF254, DEFB124, RAB29, CCDC169, ZNF585B, LMBR1, RPL12, ERMARD, EXOG, PYY, MTBP, GSDMD, GRIK2, MED19, FKBP9, TPD52L1, STON1-GTF2A1L, QRSL1, ATP1B1, NOL6, CRHR2, COG4, WRN, MRPL39, SPG21, MAN2C1, XPNPEP3, PLEKHM1, PIGZ, FBN2, ZNF652, SLC25A34, PXK, CALHM2, TMC5, FDPS, VPS4A, CNGA1, RITA1, FOXN2, TRMO, SMIM19, MFAP2, TSNARE1, LY6G5B, ERAP1, CNN3, NTAQ1, TTC12, RPS13, TAS2R43, BORCS7, WDR18, LSM14B, GTF2H2, CD22, ATP6V1D, PDCD1, CTSW, MYO15A, PPM1M, COL4A4, MAP2K5, VASH1, THNSL2, NPIPA1, RFT1, NUP54, ASB16, COX4I2, DRC4, STRIP2, THBS4, ASNS, FMO4, ZNF492, NCKIPSD, FAM228A, CRLF3, CCDC38, CADM2, SPDYE5, PRELID3A, GGT6, CRYBB3, CEP192, TTC32, MMS22L, PABPC4, HDHD3, MTMR3, HELB, ZNF567, LYSMD4, TAS2R20, FAM47E, TRIT1, ABO, CLEC18A, USP17L2, ZSCAN30, TRIM37, BMPER, CPSF1, OXER1, ARFGAP2, ZP3, ELP1, SLC4A8, PALS1, CASP9, PHYHD1, NAPEPLD, SMPD2, DNAH10, GCHFR, RPIA, CEP295, TTLL5, DDIAS, DDX42, UGT2B4, DBNDD1, ARHGAP1, PDLIM4, SMIM1, MSH2, AXDND1, ARSB, STRN, SLC35A5, CLDN8, ZNF266, VCL, SFTPD, UGT2B7, NSUN7, GUF1, PMEL, WBP4, FAHD1, COL26A1, ZNF385B, PPIL2, ZNRF3, NARS2, DDX55, NCOA1, MBIP, NOMO3, PPA2, SAAL1, ZMYND12, GSTT2, METTL21A, ZNF584, HRAS, TRIM73, MTERF4, SLIT1, MGRN1, DTD1, EIF5A, MRPS7, USP37, INAVA, ZNF211, CCDC125, VRK2, UBASH3A, RPE, KIR2DS4, MICU3, ASAH2B, SNAPC1, TUFM, ZNF30, AKR1C3, ADGRE2, BEAN1, SUDS3, PXDNL, TAS2R13, CDRT4, SLC39A4, ZNF276, STX4, AGAP6, HLA-DQA1, YPEL3, OCIAD1, SLC60A2, PTPN5, PCDHB15, ACOT2, RPS6KL1, MIPEP, TTLL4, PIGG, PPWD1, IFI27L2, UTS2B, FAM3B, PILRB, ZNF334, GCC2, ZNF155, FBXL17, EEF1AKMT3, CTSS, ATP6V0E2, SF3A3, COX19, NUP210L, RNASEH2C, FBLL1, FES, DNA2, NOMO2, OXLD1, XCL2, TCAP, NSL1, DSCC1, CDA, ACP6, NBPF11, DLG5, NUDT17, POLE3, ZNF273, HIBCH, SCD, TNKS2, ELAC2, MTNAP1, WDR90, PRRT1, FLOT1, AQP9, PM20D1, MSL1, FAM229B, KXD1, CNTLN, DBF4B, LINGO1, MCM3AP, CISD1, CCDC32, EFHB, MTG1, ZNF100, CRYZ, TNNI3K, FBXO39, ZRANB3, CFAP251, GPR180, CHEK1, HLA-DRB5, D2HGDH, MAEA, MTMR6, SYNM, RPSA, TPSD1, COA1, PASK, ARPP19, C8orf33, CRISPLD1, ZNF195, POLR1H, GSDMA, DRAM2, AGA, SLC35G1, MRPL10, PRODH, ZNF484, UROD, MASTL, RPL8, IK, IMMP1L, HBS1L, FZD2, SUCLG2, ZSCAN21, MSH4, ENDOG, NDUFA10, ZFP1, CDK14, STEAP2, SPATA32, ATG7, C4BPA, RAB15, NCMAP, NPIPB15, HLA-DQB1, AP3S2, HPS5, CENPA, NUDCD3, CRIPTO, GSTZ1, SNX16, ULK4, YTHDC2, MYO7B, NYNRIN, GOLGA8N, CABLES2, MTRF1L, SUMF1, DAP, CERS5, ACP2, EXOC2, CLK3, PEPD, HEATR3, C6orf163, NTPCR, GALNT18, ACAD9, LRRC19, KRT6A, ZNF160, USP24, ERCC6L2, WDR27, TMEM98, DNAJC15, PIERCE2, PRSS51, CCDC122, NBPF26, HDHD2, NLRC4, SMDT1, RCCD1, FOXRED1, ST7L, SPDL1, U2AF1, PCYOX1L, CPSF3, TOMM7, CNTN2, RGPD8, WARS2, DGCR2, HMBS, SP1, INO80E, KIAA1143, VCPKMT, EPC2, ARRDC2, HS3ST3A1, RBM19, ZNF713, KLHL5, TACSTD2, MRPL41, GPR63, RBCK1, HLA-DQB2, CYP11A1, LDHC, NUTM2G, TRAP1, AK5, PAPSS1, C6orf141, CLTCL1, PRMT7, LCA5L, B3GALT6, PHOSPHO2, APOL4, ZNF589, SLC5A9, EEF1AKMT2, TARS2, DEFB1, CES1, GRPEL1, PSMG4, CBR4, NBPF10, ELOVL4, MAP9, MRPL42, ZNF71, VN1R1, ZNF519, TDRD6, RAPGEF3, ZNF229, SLC9A3, ARL16, MRPL30, SP9, MAPDA, NOS2, ZFAND1, USP6, PNLDC1, DR1, ANAPC4, PHYH, LRRC27, TMEM260, CERS4, SMPDL3B, INVS, STAT4, TMEM81, ADAM21, FLYWCH1, SMARCB1, TASOR, ZNF786, DHFR, ELP3, GOLGA6L9, CARF, PSCA, ANTXR2, PDGFB, LRRC39, CRHR1, FANCG, LEKR1, ZNF83, CCDC158, PRH1, ATP8A1, PRPF4, IQGAP1, POLR1D, TRMT44, SNRPC, GOLGA8B, CRYBB2, BAIAP2L1, TESK2, NUTM2D, KRT83, RAP1A, C4orf33, SLC5A4, TMED8, EXOC3, KLHL36, EIF6, PPP5C, MST1, LSM8, PACS1, EMC1, TBKBP1, TICAM1, STRN4, NDUFS1, ITCH, CCDC200, PLA2G4C, ENGASE, SLC5A11, SFI1, INPP5B, RPS9, RBFA, DAB1, NADSYN1, BTNL3, RUFY2, ZNF208, ADGRF3, GSTCD, STK31, GGH, ZNF333, TIMM44, EXOSC6, MARVELD1, KIF6, ASAH2, DPYSL4, FTCD, KHK, SOHLH2, ENTPD5, IQCN, ARMC1, RHNO1, LGALS7, NT5C3B

Column: 41467_2022_Article_34888.nxml--Gene
Caption: For lung cancer, we identified **3**  sTF-TWAS and sp-sTF-TWAS in lung cancer identified 16 putative susceptibility genes located at genomic loci at least 1 Mb away from any GWAS-identified lung cancer risk variant (gene expression prediction performance at R2 > 0.01)HINT1HLA-GRP1-221C16.8ZNRD1TRIM31HCP5BBTN3A3TMEM62HLA-APPP1R11BTN2A1FYCO1TRIM26BTN3A1FAM175ACASP8
Genes (14): HINT1, BTN2A1, PPP1R11, TRIM26, BTN3A1, BTN3A3, HLA-G, POLR1H, ABRAXAS1, FYCO1, TRIM31, CASP8, TMEM62, HLA-A
